Paper: PMC5488238
Source: Rummagene, which extracts columns of genes from supplementary tables. Genes are given as human symbols even where the study used another organism, and not in the table's order.

Column: PATH-242-178-s012.xlsx-4h-Supplementary_Table_5A_Overlapping_differentially_expressed_genes_induced_by_200ng_ml_BMP2_or_200ng_ml_BMP4_after_4h_of_treatment
Caption: Supplementary Table 5A: Overlapping differentially expressed genes induced by 200ng/ml BMP2 or 200ng/ml BMP4 after 4h of treatment  Click here for additional data file
Genes (96): PRDM1, GUCY1A1, APCDD1L, GAS1, PPP4R4, IGFBP3, FOSB, IFIT1, CH25H, TPM1, FGF2, SLIT2, HES1, HSPB8, HMOX1, RASD2, SOX4, PDGFA, FZD4, ARHGEF3, STK38L, GDF15, NUAK2, ACTC1, CDH2, MEX3B, CAVIN2, SNAI2, KLF10, TSKU, ADAM19, ZNF503, DKK1, REST, CCL8, NOG, NFATC1, CCL2, DUSP5, WEE1, BAMBI, ID2, TCF21, VCAM1, CYP1B1, BCOR, HIVEP1, GATA2, SAMD11, OLR1, DUSP6, SERTAD1, ROR1, TNFRSF11B, GRK5, ID3, ATOH8, ID1, TMEM51, GABARAPL1, ARL4A, RASD1, IER5, PLEKHO1, CXXC5, CHST3, IER5L, GNB4, EDN1, TBX3, HEY1, GCNT1, FIBIN, CCNE2, AQP11, DIXDC1, IRF2BP2, IGFBP5, SMAD7, IL1B, LMCD1, SMAD6, ZMIZ1, PTX3, NGF, RGS4, DUSP1, DIRAS3, CDC25A, BARD1, KLF4, KCNJ2, DLX1, GADD45B, PPP1R3C, SNCA

Column: PATH-242-178-s012.xlsx-4h-Unnamed_2
Caption: Supplementary Table 5A: Overlapping differentially expressed genes induced by 200ng/ml BMP2 or 200ng/ml BMP4 after 4h of treatment  Click here for additional data file
Genes (85): CH25H, MCM3, CEBPD, CCNE2, ID3, UHRF1, PGF, SAMD11, IFIT1, ATOH8, SOX4, BAMBI, PLD6, GADD45B, SLIT2, CAVIN2, IER5L, PPP4R4, DUSP5, VCAM1, TFAP2A, DIXDC1, FZD4, FIBIN, NOG, DUSP1, TNFRSF11B, SNAI2, PLEKHO1, TCF21, EDN1, CCL8, PDGFA, CHST3, SMAD7, CXXC5, ACTC1, GDF15, GABARAPL1, HMOX1, SMAD6, ZMIZ1, ARHGEF3, CCL2, GATA2, TBX3, AURKA, ARL4A, TMEM51, RASD1, SNCA, IGFBP5, LMCD1, PIM1, DLX1, NUAK2, CDC42EP2, WEE1, IL1B, IER5, ID2, ID1, CDH2, ZFP36L2, GPR37, KCNJ2, GUCY1A1, IRF2BP2, ADAM19, PRPS1, DUSP6, DIRAS3, GPR137C, RASD2, HEY1, FGF2, IGFBP3, SNX18, CYP1B1, BCOR, PPP1R3C, SLC43A3, HES1, RGS4, GAS1

Column: PATH-242-178-s013.xlsx-24H-Supplementary_Table_5B_Overlapping_differentially_expressed_genes_induced_by_200ng_ml_BMP2_or_200ng_ml_BMP4_after_24h_of_treatment
Caption: Supplementary Table 5B: Overlapping differentially expressed genes induced by 200ng/ml BMP2 or 200ng/ml BMP4 after 24h of treatment  Click here for additional data file
Genes (488): PSG9, TRNP1, GREM1, MEST, CLIC3, FSTL3, FYN, CDKN2C, GADD45B, CCL8, AVPI1, GOPC, GSE1, ZP1, RDX, SFRP1, MGLL, PSG4, CAPN5, ANXA3, MYO6, MATN2, FZD1, SPRYD3, ID2, EXPH5, LOX, ADD3, HIVEP1, SEMA6A, FMN2, SERPINA3, GREM2, FOXN2, TRPM4, PACSIN2, TAGLN, C10orf90, CCDC85A, LTBP2, ADAMTS9, CXCL8, CCL2, ACTA2, SYT7, SSBP3, ABCA8, SERPINE2, CCDC74B, DBNDD2, KCNU1, SAMD11, IDI1, CRACR2B, MAMDC2, TMEM171, TSKU, SLC4A4, HGF, UGCG, DUSP6, PSG5, ISG20, CAP2, LDB2, OSGIN1, ADORA1, NSG1, LGALS3, DUSP10, APCDD1L, MCAM, GLRB, BATF3, HABP4, CGB5, CCDC74A, TGM2, OLR1, ZNF503, RASD2, DIRAS3, PTPRF, PDE9A, CXCL6, SLC38A2, DUSP5, CTNNAL1, CENPV, EDNRB, KRT7, MAP1B, IRF2BP2, ATOH8, TRIB1, ANKRD1, FIBIN, MYC, MAP3K7CL, CCL7, MEX3B, KCNJ6, LIMA1, MMP28, DLK2, ID1, SOD2, IL4R, FBXO32, ANTXR1, CRLF1, PSG3, SLN, HYAL1, VEGFC, PAPPA, NPAS1, STIM2, RAB27A, ARRB1, C17orf58, SGCD, TNFAIP6, UNC5B, CSRNP1, CPA4, ARHGAP28, NFE2L3, ACOT11, MICA, SYTL2, PIM1, XDH, CADM4, DENND2A, HSD17B6, AKR1C4, COL16A1, LMO3, FBXO15, HSD17B2, RGCC, PAQR8, RAB31, PCDH9, TYRO3, MX1, MTUS1, CLEC3B, MSC, ST6GALNAC3, MXRA5, ANTXR2, ACP3, IGFBP5, TNFSF10, HPCAL1, OAF, CCL20, HSPA12A, SLC24A3, GXYLT1, CARMIL2, ADAMTS5, THY1, ITPR1, ACTC1, PPP1R3C, ZMIZ1, HSD11B1, USP46, PKIG, PDPN, CORO2B, LRP11, ABLIM3, ADGRG1, FJX1, PTPRE, SCNN1A, LRIG1, PDLIM3, DTNA, DNPEP, TMEM176A, RARRES1, INHBE, F2R, PKP2, ATP6V0E2, STEAP1, CCDC68, PRRX2, NACC2, ST8SIA1, TTLL3, PLAAT4, PDGFD, SLC6A8, ATOSB, NAV2, CD82, CABLES1, DLX1, KHDRBS3, GPD1L, TCF21, CYP1B1, LIN7B, SOX15, ARL4A, PTGER4, TMT1B, HIP1, TSPYL2, PDE1A, SQOR, SMAD7, USB1, COQ8A, IARS1, BMPR2, CDA, CHEK2, ELFN2, EDNRA, GABBR2, DKK1, NTN4, ADAMTS8, TMEM158, IFITM1, TMEM106C, PLAU, ALDH1A1, CPZ, VARS1, PLEKHG3, TPM1, TMEM51, NMNAT2, LOXL4, ADSS1, KATNAL1, DDR1, PTX3, PCED1B, PDGFRL, KLHDC9, PTGS1, KLF11, KLF2, LRRC20, MMP3, CDCP1, EDN1, TUFT1, SLC44A1, GYPC, UCK2, VARS2, FGFRL1, MGP, PRSS35, WNT2B, HSPB2, ZNF219, CXCL1, CREB5, PORCN, STEAP2, ADH1B, CRYAB, ELOVL3, GLS, WFDC1, RASL11B, SDC4, CRIP2, CDH15, PPP4R4, RASL12, DPYSL3, MYL9, RNF112, RFTN1, MBP, MYBPH, PLPP1, CYGB, ADGRL4, WNT5A, FLOT2, IL6, SLC2A8, RDH5, TCEA3, PGF, IL7R, KAZALD1, EVC, TRPC3, TBX3, PICALM, VCAN, MT1X, SCRG1, TNFRSF21, RERG, ATP8B4, PHLDB1, HAS2, CAPN2, DAB2, PRKD1, OXTR, SCARA3, CRISPLD2, GPR20, ITGB1, RAMP1, TSPAN5, PDXK, TEX29, PSD3, SLC25A15, CCN4, OLFML2A, SOX4, TJP2, PDGFC, CTXN1, NIBAN1, DNAJB5, PARM1, CNN1, ABHD5, H2BC5, EXOSC9, CD14, LGALSL, CHST3, GULP1, ADH1A, PXYLP1, SPRY1, IGFBP2, DHRS3, ACLY, TNFRSF11B, HEY1, OTULINL, C7, BCOR, VCAM1, DLL1, IL12A, POSTN, PSG7, IL13RA1, DEPP1, KCNJ2, PLAT, ZBTB42, BMP6, GPR137C, CCL11, AQP11, TRIM47, PCDH7, IL20RB, NOG, LGR6, WFDC10B, RASAL2, ELF1, STAMBPL1, IER5L, EFEMP1, PSG1, NOD1, GCLM, FMO3, SVEP1, CXCL12, STON1, FZD4, CDKN1C, DIO2, LAMA5, SMAD9, GLI2, OAS1, CHRM2, STX3, ARHGAP22, NT5E, RPS6KA6, ADRA1B, NID2, HTRA1, PRPSAP2, DACH2, TSC22D3, C1orf115, GPAM, CLDN7, GATA2, MBNL2, STARD13, SNTB1, GAS1, GARRE1, DIXDC1, PAWR, DUSP1, CDC42EP2, TNFSF4, PCBP3, HMGCS1, SLC9A9, ADAMTS19, KCNK12, ITGA1, CCL26, LXN, BMPER, ALOX5AP, WFDC3, RUNX1T1, ALPL, IER5, MARCKSL1, GABARAPL1, CHST2, TRAF1, ZMAT3, MOXD1, IFIH1, C1QTNF5, FGFR3, SERPINB8, FGFR4, RNF150, NPC1, IFIT1, OSR1, RHPN2, CD1D, ITPRID2, KRT81, AHR, MN1, ID3, SMIM43, SYT15, COBLL1, MRAS, PARP12, MCUB, BMP4, GLDN, VSIR, YIPF5, ENAH, DTWD1, LOXL3, GRAP, LRRC17, ZNF804A, CGB1, SPHK1, PDGFRA, ABHD8, SULF1, CCNA2, MRGPRF, PRDM1, SMAD6, DPP4, LMTK3, SMPDL3A, BAMBI, NNMT, KRT86, PLAC8, PPL, ST3GAL5

Column: PATH-242-178-s013.xlsx-24H-Unnamed_2
Caption: Supplementary Table 5B: Overlapping differentially expressed genes induced by 200ng/ml BMP2 or 200ng/ml BMP4 after 24h of treatment  Click here for additional data file
Genes (468): LRP11, PTGES, GREM2, ENAH, IARS1, ATOH8, AHNAK2, BMPR2, OTULINL, TMEM176A, PDXK, EDNRA, PLEKHF1, ZNF654, HAND2, MICA, KLF11, MCAM, DLK2, CCL7, ZNF503, WNT2B, ATP6V0E2, RGS2, CTSL, PRRX2, PSG4, IFIT1, FOXO3, DIRAS3, ADORA1, OXTR, MRTFA, FGFR3, PPP4R4, PPP1R3C, SLC25A15, IL13RA1, PTPN13, FOS, TNFAIP6, HACD2, LIN7B, ARHGAP28, KLHDC9, MSC, ADH1A, DNPEP, BMPER, CDKN1C, PAPPA, DNAJB5, SMAD9, NFE2L3, NIBAN1, NOD1, ACTC1, CLDN7, HPCAL1, CADM4, CCL11, ITGA3, SCNN1A, FZD1, MRGPRF, ELOVL5, PLPP1, RDH10, ADH1B, GATA2, KANK1, C7, FBXO32, RFTN1, PSG3, TMEM158, DDR1, WFDC3, OLR1, LDB2, ZMAT3, HABP4, CCDC85A, PDGFRL, CNN1, ATP6V0A1, IGFBP2, KCNJ6, INHBE, SULF1, SLC8B1, SMAD6, AVPI1, AQP11, PCDH7, SOX15, TNFRSF19, CHRM2, MBP, PAWR, GARRE1, ADRA1B, PDPN, SMAD7, CAND2, SMPDL3A, ARHGAP22, PARP12, PRPSAP2, GCLM, CARMIL2, SGCD, FGFRL1, TRPC3, MN1, GOPC, PSG7, WFDC1, ALDH1A1, CCL26, KAZALD1, IFIH1, ADAMTS5, NTN4, SPRY1, PKP2, CDA, GAS1, LOX, PSG6, FBXO15, SLC38A2, ADAMTS19, DACH2, PRSS35, STON1, ZP1, PTX3, CABCOCO1, SYN1, SPRY2, CAP2, FLOT2, SCRG1, MEX3B, MYL9, LRRC17, BCAS4, TYRO3, ITGB1, TRIB1, COQ8A, SEMA6A, PSG9, DEPP1, APCDD1L, TNFRSF21, FIBIN, ANO3, AK5, ANKRD1, GULP1, RASL11B, HSPB2, DBNDD2, DENND1A, PARM1, KITLG, THEM6, RUNX1T1, CD14, RNF112, PLAAT4, HGF, STARD13, MARCKSL1, EDN1, CPA4, SLC4A4, RHOB, DUSP10, IL4R, DUSP1, ISG20, CD1D, NAV2, PTPRF, SSBP3, SYT7, RARRES1, IFITM1, MPC1, EDIL3, SYTL2, BAMBI, SOD2, MBNL2, AHR, PXYLP1, ELOVL3, PDGFD, PDE1A, FOXN2, IER5, IGFBP5, PPL, RPS6KA6, COTL1, TNFSF4, CCDC74B, MOXD1, DPYSL3, ALOX5AP, TEX29, CRLF1, CRACR2B, SMIM43, HTRA1, SPHK1, GPR137C, GPAM, CGB5, DHRS3, CXCL1, ACLY, SFRP1, CLEC3B, SERPINA3, PLAC8, ADAMTS8, NMNAT2, GREM1, GLS, RDH5, UGCG, MGLL, METRNL, LGR6, DGKI, SHC3, LAMA5, GYPC, HSPA12A, PLAT, IDI1, COBLL1, KATNAL1, ITPR1, LMO3, CRIP2, RASD2, TSC22D3, PARP14, KHDRBS3, CCL8, DUSP5, CYGB, BCOR, VSIR, CXCL6, EVC, RAB27A, CDC42EP2, HEY1, IL20RB, ID1, SVEP1, GLI2, GPD1L, GADD45B, PTGS1, LOXL3, VCAM1, POSTN, KRT7, OSR1, SOX18, MRAS, LRRC20, HOMER1, MYBPH, RHPN2, SAMD11, ZNF804A, HSD11B1, PINK1, PLAU, CDKN2C, PCBP3, SERPINB8, KCNU1, PKNOX2, NNMT, TSKU, MTUS1, ADSS1, WFDC10B, POTEM, WNT5A, ACP3, EFEMP1, BMP4, THY1, STEAP1, ALPL, TJP2, MATN2, MAMDC2, PACSIN2, HSD17B6, LRIG1, NPAS1, CENPV, SLC44A1, SERPINB7, HIVEP1, IRF2BP2, GFOD1, BACE1, CCL20, SNTB1, TANC1, HAS2, HPD, ID3, CDH15, FMO3, KCNK12, DLL1, CCL2, SLC6A8, CCDC74A, PAQR8, TRNP1, NSG1, SLC9A9, ST3GAL5, TGM2, SLIT2, LOXL4, PGF, PIM1, MAP3K7CL, CCNA2, VARS2, FSTL3, SIPA1, HIP1, LXN, ANTXR1, BRIX1, ST8SIA1, TPM1, PTPRE, NAAA, RAMP1, CD82, NOG, CAPN2, CYP1B1, FJX1, FMN2, DIO2, ATOSB, CRIP1, C10orf90, MITF, NFE2, CXCL8, TBX3, DIXDC1, MGP, TRIM47, DAB2, PSG5, KCNJ2, MEST, CTXN1, ABR, SOX4, C1QTNF5, HMGCS1, TMEM51, EDNRB, IL7R, CCN4, MYLIP, MX1, TACC2, MPP4, RGCC, ADAMTS9, C17orf58, FZD4, IER5L, ELFN2, TSPYL2, PLEKHG3, CRISPLD2, RDX, KCNK2, CARD16, TTYH3, CRYAB, SYT15, CMTM6, S100A4, HSD17B2, TRIM8, MMP28, SLN, CTHRC1, GABARAPL1, PORCN, TNFRSF11B, IL6, TMEM171, OLFML2B, CXCL12, LTBP2, LMTK3, CHST3, PLAUR, GRIA1, ARL4A, ANTXR2, ABHD8, GSE1, ABLIM3, DKK1, EXOSC9, NACC2, ITPRID2, YIPF5, F2R, CLIC3, TCF21, NPC1, PTGDR2, CCDC68, ANXA3, ALDH3B1, ID2, ATP8B4, TSPAN5, VEGFC, TUFT1, C1orf115, ADGRL4, GPR20, CAPN5, MT1X, PICALM, AKNA, STIM2, DENND2A, ZMIZ1, CDCP1, SQOR, ADGRG1, RASL12, TAGLN, TNFSF10, IL12A, KRT81, EXPH5, CGB1, FGFR4

Column: PATH-242-178-s016.xlsx-Sheet1-Unnamed_0
Caption: Supplementary Table 6B1: List of a priori gene signatures used in interrogating gene expression data from BMP2/4 treated HCEC cells using Gene Set Enrichment Analysis  Click here for additional data file
Genes (292): AURKA, RPP40, DDX11, PAICS, NEUROG3, PALB2, EXOSC8, AURKB, SPAG5, TCF19, TRIP13, TMEFF1, RRM2, AQP4, NRM, CKLF, BCL7A, KCNN4, SEMA4D, TOPBP1, HAUS4, RUMY1, MYB, RAD54L, MTFR2, CENPU, CHAF1B, ZBTB25, BLM, NEK2, SLC7A2, MTHFD2, DUSP7, WWTR1, QSOX2, MCM3, TTPA, WDR76, SLC7A5, ZRANB3, ADGRL1, DEPDC1, PSIP1, QTRT1, CENPP, HAUS6, NDE1, PCK2, ATIC, SGO1, SYCE2, TACC3, POLE, RAD18, CCDC14, ATAD5, RAD51C, CENPA, RRP15, FAM111A, LRR1, KNTC1, RASA3, CDK2, FADS1, RACGAP1, BAG2, PLK4, VRK1, WDHD1, PRKD3, TPX2, NCAPD2, KIF2C, PRR11, KIFC1, CHEK1, DUT, TRAIP, CCDC18, TUBB, DUS4L, NCAPG, AEN, SPC24, RRP1B, RAD51, E2F1, MYBL2, HELLS, TAF4B, ZWILCH, DNA2, PGM2L1, BBS7, NEMP2, EXOSC2, CYP39A1, CDC45, CDCA5, SKA3, CLCA4, NSL1, SGO2, LIG1, MCM5, DNMT1, DKC1, TRIM68, GTSE1, TIMELESS, MTBP, SHCBP1, CELSR2, INCENP, CASP12, KBTBD6, UTP15, SCML2, E2F7, CLSPN, FOXM1, ZNF275, MELK, MBD4, CCP110, MARCKS, PUS7, ATAD2, ZMYND19, ASPM, UBE2T, CCBE1, SKA2, DTL, CEP55, TMEM107, LYAR, EXO1, TIPIN, CEP76, RBBP6, HMMR, DYNC2I2, UNG, CBX6, KIF20B, CEP97, KIF22, POLA1, CNN3, MDN1, NUP85, TIMP3, RCC2, CCNE1, CDC7, DCAF12L1, IFITM3, KNL1, CHTF18, SLC12A2, PIP4K2B, GEMIN4, POLD1, BARD1, MYC, FIGNL1, WDR35, IQGAP3, RPUSD2, XRCC2, POLI, KIF24, TSPAN12, TBC1D4, UHRF1, GINS2, BUB1B, CCNA2, PLK1, CDCA7L, BCKDHB, NEIL3, HMGA2, ANKRD26, NDC1, BRCA1, SLC16A12, CENPF, TLR2, NCAPG2, NUP210, SKA1, SEMA3C, KIF18B, CKAP2L, ZBTB16, BUB1, DSN1, TXNDC16, NUSAP1, CKS1B, TUBE1, LYSMD2, ESCO2, KIF11, PPAT, SETDB1, SIVA1, GLS2, GEMIN5, ILF3, ZNF704, ERCC6L, MCM8, MASTL, PSMC3IP, ZC3H7B, NUF2, MCM4, DCK, GSTCD, PRIM2, SLFN13, POLR1E, PFAS, SPDL1, NEXN, NIN, GEN1, ASF1B, LMNB1, HEMGN, ANLN, MCM7, MPHOSPH9, DLGAP5, HAUS5, GINS3, SMC2, FGR, FANCB, CENPI, ALMS1, ZNRF3, RRM1, ZNF473, PCLAF, POLE2, KIF18A, TK1, RAD51AP1, NCAPH, CEP192, IGF1R, DACH1, NFATC2, LAMC1, DNAJC18, RPA2, CENPN, STING1, PPP1R26, TRIM37, PBK, FEN1, CCNF, TBC1D19, GINS1, RAD54B, RFC3, NAP1L1, CEP41, CMTR2, CENPE, MORC4, PRC1, NUP133, KLHL23, CDC6, DIAPH3, DNAH11, KIF4A, SLC1A5, DCTD, ZNF367, MCM2, CDCA2, ESPL1, PRIM1, CTPS1

Column: PATH-242-178-s016.xlsx-Sheet1-Unnamed_3
Genes (46): MAP2K4, IRF7, XIAP, BID, FADD, NFKBIA, JUN, IKBKB, BAX, CASP9, TRADD, BCL2, BIRC5, TNF, LTA, BCL2L1, DFFB, CASP2, TP53, TNFRSF1A, BNIP3L, IRF1, NFKBIB, BCL2L11, CYCS, RELA, PRF1, CASP7, BAD, CASP6, BIRC2, CASP8, CASP1, NFKB1, BIRC3, IRF3, FASLG, MYC, MAP3K1, CASP4, APAF1, FAS, DFFA, GZMB, MAPK10, CASP3
